Source: Rummagene, which extracts columns of genes from supplementary tables. Genes are given as human symbols even where the study used another organism, and not in the table's order.

Genes (45): ACADSB ACSM5 ALDH8A1 ANGPTL3 APOA5 APOF C1R C8A C8B C9 CIDEB CYP2C18 CYP2C9 CYP4F2 CYP4V2 DGAT2 F11 GBA3 GHR GNE GNMT HGFAC HPX KLKB1 LRG1 MASP2 PGCKA1 PGLYRP2 PLGLB2 PON1 PON3 PPP1R3B RDH16 SHMT1 SLC17A2 SLC22A1 SLC22A7 SLC41A2 SLC7A2 SLCO1B3 SPRYD4 STEAP3 TTR UPB1 XDH
Column: srep29258-s1.docx-0-Symbol
Caption: Supplementary Information

Genes (13): CCND1 CTNNB1 E2F1 ERBB2 HGF IRF1 JUN MYC RABL6 STAT1 TNF TRAF2 WNT1
Column: srep29258-s1.docx-2-Upstream_Regulator
Caption: Supplementary Information

Genes (7): BNIP3L CDKN2A KDM5B NUPR1 RB1 RBL2 STK11
Column: srep29258-s1.docx-3-Upstream_Regulator
Caption: Supplementary Information

Genes (6): IFI16 IRF3 IRF5 IRF7 NFE2L2 STAT2
Column: srep29258-s1.docx-6-Upstream_Regulator
Caption: Supplementary Information

Genes (5): CREBBP HMGA1 NANOG NUPR1 SIRT1
Column: srep29258-s1.docx-7-Upstream_Regulator
Caption: Supplementary Information

Genes (16): AKR1B10 CCT3 CDKN2A EIF3H IGF2BP3 PRCC PRKDC PSPH SMYD3 SQSTM1 TBC1D31 TBCE TMEM106C TXNRD1 UBR5 ZNF623
Column: srep29258-s1.docx-10-Tumor-Specific_Protein
Caption: Supplementary Information

Paper: PMC4937235
